Source: Rummagene, which extracts columns of genes from supplementary tables. Genes are given as human symbols even where the study used another organism, and not in the table's order.

Genes (10): RPS2, MIA3, SMC4, NUP107, IL1RAP, RNF10, SH3RF1, GRK6, TARBP1, MICU1
Column: genes-12-01423.nxml--Gene
Caption: to be under positive selection in the Ladakh Ground Skink in all three tests (**Table 5**)  Summary of the positive selection analysis for candidate genes of lineages of dicroglossid frogs and toad-headed agamas [7] identified across an elevational gradient, tested likewise positive in Asymblepharus (A) using BUSTED (B); p-value > 0.05) [55], FUBAR (FB; number of sites under positive selection) [56] and aBSREL (aB, number of branches with positive selection) [57,58] methods. Ensembl gene and transcript identifier (ENSACAG00000, ENSACAT00000) refers to Anolis carolinensisGenePCSK9NPC1LAMP1SEPT12SYKWBP4QSOX1CADM1KANK1VLDLRANKRD12MDM1CCDC66GLYR1ACOX1PHACTR2VTA1COL1A2MSH2LRRCC1TENT2ATP6V0A1FBXL3KATNB1KIAA0232RANBP2SLC25A1RSPH1TOGARAM1NUP107RARS1CCT4PARP1CTNND1ZNF277PRDX4POLR3ASNTA1KEAP1SWAP70JPH1ADGRF5COL3A1RANBP17BAIAP2PGS1FLOT1SLC4A1PTBP3FGFR1ZNF622MICU1ABCC3MIA3CDH1STARD13COL1A1RALGAPBNEO1FLOT2ADGRG6PLEKHG3MYLKFYNSPEGRBBP5CD82SLC26A4PNNNIF3L1IL1RAPZCCHC8CCDC138NR3C2COL6A3RPL11PFKMFUSATP11BABHD3NADK2FLNASENP7AGAP2RFWD2ALDOACDK14NFIXFARSA

Genes (89): RALGAPB, MSH2, ZCCHC8, WBP4, FARSA, RPL11, BAIAP2, CTNND1, POLR3A, RARS1, ADGRG6, CADM1, PHACTR2, ZNF622, SAXO6, SPEG, VLDLR, ADGRF5, SNTA1, IL1RAP, NPC1, TENT2, SLC26A4, ATP11B, CDH1, ALDOA, LAMP1, SWAP70, VTA1, COL6A3, PARP1, NADK2, FLOT1, LRRCC1, NFIX, RANBP2, FYN, SENP7, PLEKHG3, TOGARAM1, FLNA, ATP6V0A1, CCDC138, KEAP1, FLOT2, RSPH1, COL3A1, SLC25A1, NEO1, SLC4A1, JPH1, FUS, MICU1, PNN, STARD13, COP1, COL1A1, ZNF277, PRDX4, COL1A2, NIF3L1, GLYR1, CD82, SYK, PTBP3, KANK1, NUP107, RBBP5, MYLK, PGS1, PCSK9, CCT4, CCDC66, KIAA0232, ACOX1, QSOX1, ABCC3, RANBP17, KATNB1, ABHD3, NR3C2, ANKRD12, MIA3, FGFR1, AGAP2, PFKM, SEPTIN12, CDK14, FBXL3
Column: genes-12-01423.nxml--Gene_Description

Paper: PMC8466045
